Paper: PMC9114347
Source: Rummagene, which extracts columns of genes from supplementary tables. Genes are given as human symbols even where the study used another organism, and not in the table's order.

Column: fimmu-13-910780.nxml--Gene_names
Caption: summarised these studies based on the lifecycles of enterovirus infections ( Figure 1 and **Table 1**)  Host restrictive factors identified in this reviewA3GAUF1FUS/TLSGBA1SAMHD1SIRT1TRIM7
Genes (6): TRIM7, GBA1, SAMHD1, SIRT1, HNRNPD, APOBEC3G
